Paper: PMC8816546
Gene lists read by software from the paper's tables and supplementary files (Rummagene). Names were converted to human gene symbols, whatever the organism studied; row order is not kept.

Column: JHE2022-8680178.nxml--Symbol
Caption: HCM and control groups in GSE36961 data. We found 18 common differentially expressed genes (**Table 2**)  The common differentially expressed genes in GSE130036 and GSE36961log2FoldChangeCENPATUBA3ETUBA3DCORINSLITRK4CA3LYVE1METTL7BSERPINA3RASD1SLCO4A1COMPC1QBF13A1CD163FCN3PLA2G2ACHRDL2
Genes (18): C1QB, CA3, CD163, CENPA, CHRDL2, COMP, CORIN, F13A1, FCN3, LYVE1, PLA2G2A, RASD1, SERPINA3, SLCO4A1, SLITRK4, TMT1B, TUBA3D, TUBA3E
